Source: Rummagene, which extracts columns of genes from supplementary tables. Genes are given as human symbols even where the study used another organism, and not in the table's order.

Genes (22): APC CD44 CDKN2A COL4A2 CXCR2 CXCR4 EPHB2 ETV4 FXYD5 IL18 KISS1 KISS1R KRAS MET MGAT5 MMP2 NME4 NR4A3 PLAUR RORB SMAD2 SMAD4
Column: ijms-18-01574.nxml--HMEC
Caption: CDKN2A, COL4A2, CXCR2, CXCR4, EPHB2, FXYD5, KRAS, MET, MMP2, PLAUR, MGAT5, SMAD2 and SMAD4 (**Table 1**)  Microarray analysis of HMEC P11/P12 vs. HMEC P15/P16 with RT2 Profiler PCR Array Human Tumor Metastasis. List of genes with differences in Ct values >1.5 in HMEC P15/P16. Bold indicates induction, italics indicates reduction. Data are the mean of four replicates (two assays, each with two replicates)GeneAPCCD44CDKN2ACOL4A2CXCR2CXCR4EPHB2ETV4FXYD5IL18KRASMETMGAT5MMP2NME4NR4A3PLAURRORBSMAD2SMAD4KISS1KISS1R

Paper: PMC5536062
